Source: Rummagene, which extracts columns of genes from supplementary tables. Genes are given as human symbols even where the study used another organism, and not in the table's order.

Genes (67): NEIL2, XPC, GTF2H2, CCNH, NTHL1, APEX2, APEX1, MBD4, CUL4A, PARP3, TDG, ERCC6, POLE2, FEN1, NEIL3, ERCC1, LIG3, POLB, CETN2, GTF2H5, DDB2, DDB1, RPA2, ERCC4, MUTYH, RFC4, ERCC3, UNG, PARP2, MPG, ERCC8, NEIL1, GTF2H1, CUL4B, ERCC2, RFC3, XRCC1, PARP1, POLD2, RFC2, PARP4, RFC5, OGG1, RPA4, POLL, POLD4, PCNA, HMGB1, SMUG1, RBX1, POLD3, POLD1, LIG1, XPA, RAD23A, ERCC5, RAD23B, POLE4, RFC1, CDK7, RPA1, RPA3, GTF2H4, GTF2H3, POLE3, MNAT1, POLE
Column: mmc2.xlsx-Sheet1-Unnamed_1

Paper: PMC11674788
